Paper: PMC2981174
Gene lists read by software from the paper's tables and supplementary files (Rummagene). Names were converted to human gene symbols, whatever the organism studied; row order is not kept.

Column: v1.xml-Table_1-Desigmation
Genes (7): MMP8, MMP9, MMP7, MMP3, MMP13, MMP12, MMP10
